Paper: PMC5374030
Gene lists read by software from the paper's tables and supplementary files (Rummagene). Names were converted to human gene symbols, whatever the organism studied; row order is not kept.

Column: v1.xml-Table_2-Nearest_Gene
Genes (5): ALG14, AMPD3, CERS4, LMX1A, LPGAT1
